Paper: PMC6478916 (part 1 of 2)
Source: Rummagene, which extracts columns of genes from supplementary tables. Genes are given as human symbols even where the study used another organism, and not in the table's order.

Column: 42003_2019_369_MOESM3_ESM.xlsx-Supplementary_Data_2-Supplementary_Data_2_The_list_of_genes_used_for_the_characterization_of_tumor_infiltrating_cell_types_and_corresponding_references
Caption: types was associated with changes in survival. We also computed the individual signature of 1**2**  Supplementary Data 2
Genes (29): XCL2, CTLA4, TIGIT, GPR171, CTSW, SIT1, IKZF3, PRF1, FOXP3, TC2N, LCK, CD96, CD3E, CD3D, GZMB, CD8B, CD8A, IL2RB, GZMM, GZMA, WNT10A, ZNF888, GZMH, RASGRP1, LTB, CXCR6, CD3G, XCL1, NCOR2

Column: 42003_2019_369_MOESM3_ESM.xlsx-Supplementary_Data_2-Unnamed_1
Caption: types was associated with changes in survival. We also computed the individual signature of 1**2**  Supplementary Data 2
Genes (24): ZNF90, THBD, AREG, CCL18, SRXN1, CES1, FCER1A, VCAN, P2RX1, HCAR3, CCL17, LYZ, GALR2, GALNT4, CXCL2, SCO2, KRT14, SDS, EEF1G, HMOX1, THBS1, GABARAP, RGS2, SLAMF9

Column: 42003_2019_369_MOESM3_ESM.xlsx-Supplementary_Data_2-Unnamed_3
Caption: types was associated with changes in survival. We also computed the individual signature of 1**2**  Supplementary Data 2
Genes (25): PLCH2, CGREF1, CRYAB, TMEM235, TRIM63, GPRC5A, HCN2, FGFBP2, ZNF536, MBP, NPPB, HHIP, GJB1, HAPLN2, PPDPFL, PAPPA2, PANX2, GAL3ST1, TMPPE, PPFIA4, HHATL, PLP1, PRR18, PTGDS, DNAH10

Column: 42003_2019_369_MOESM3_ESM.xlsx-Supplementary_Data_2-Unnamed_4
Caption: types was associated with changes in survival. We also computed the individual signature of 1**2**  Supplementary Data 2
Genes (30): MT1E, GDF15, TNNC2, GNG11, CAVIN2, SPTBN1, SLC16A1, CLDN5, EPAS1, SLC38A5, ITM2A, TIMP3, IGFBP7, ABLIM1, PON2, RBP1, CCN2, IFI27, MFSD2A, MT2A, SLC2A1, SLC39A10, IGFBP3, INSR, ABCG2, APOLD1, ESAM, CA2, HES1, TSC22D1

Column: 42003_2019_369_MOESM3_ESM.xlsx-Supplementary_Data_2-Unnamed_5
Caption: types was associated with changes in survival. We also computed the individual signature of 1**2**  Supplementary Data 2
Genes (25): SCN11A, COL4A2, DCN, COL4A1, RTN4RL2, TAGLN, CALD1, SPARC, TIMP1, IGFBP7, FN1, IFITM3, MUSTN1, ATP1A2, BGN, HIGD1B, SIX1, ADAMTS12, CXCL9, COL3A1, THY1, C11orf96, COL1A2, PTN, COXFA4L2

Column: 42003_2019_369_MOESM3_ESM.xlsx-Supplementary_Data_2-Unnamed_6
Caption: types was associated with changes in survival. We also computed the individual signature of 1**2**  Supplementary Data 2
Genes (10): IDO1, PRF1, CXCL9, GZMA, CXCL10, CXCL11, STAT1, HLA-DRA, CCR5, IFNG

Column: 42003_2019_369_MOESM3_ESM.xlsx-Supplementary_Data_2-Unnamed_7
Caption: types was associated with changes in survival. We also computed the individual signature of 1**2**  Supplementary Data 2
Genes (129): BTK, CNTN5, ASPRV1, CSF2RA, CD200R1L, CD200R1, CSF1R, ATXN1, DAPK2, FABP1, ATP5IF1, ACOD1, CLGN, CCDC88A, TMEM273, CHIT1, ANXA3, CHST11, CASP1, ARSB, CEACAM1, CEP128, CHN2, CNRIP1, CDK14, CDK6, CORO2A, CD83, MCUB, ACOT11, CXCL10, ABR, CCDC66, GRK3, CYFIP1, ADA, DERL3, ACSBG1, AGPAT3, CGGBP1, CD38, CDKN2C, CD81, ADAMTS9, ATP6V0A1, CCDC112, CACNA1E, CYP4F2, DCUN1D4, CRIP2, CSPP1, ASAP2, CKAP4, ARHGEF12, BHLHE41, CNTLN, ATP8A2, ART3, CXCR5, ALS2, AREG, ALCAM, CXCL3, ACE, ADGRG1, CD24, CHST12, CLEC4E, CTLA4, CCNYL1, CD86, CD19, BLNK, CMKLR1, ABI3, CERS6, CALCB, STEEP1, ARL5A, AIDA, CPEB2, CD14, BANK1, AKR1E2, AFMID, CD244, APOC2, CDC14A, CYBB, C6orf141, ARMCX3, C12orf71, ADAM19, CCRL2, APLP2, CTSC, B4GALT4, ADAM9, ARID3A, CASP3, ACADL, CELA1, DCLRE1C, AHI1, CD300LD, CENPQ, CASP4, CYP4V2, DCLK2, APAF1, CD80, C5AR1, APOBEC2, DENND5B, CYREN, AKR1B10, CD36, ATMIN, CD302, CIB2, CCDC146, C1orf54, AK3, CD7, CAMP, ANK3, CRMP1, ALOX5AP, CHST2

Column: 42003_2019_369_MOESM3_ESM.xlsx-Supplementary_Data_2-Unnamed_8
Caption: types was associated with changes in survival. We also computed the individual signature of 1**2**  Supplementary Data 2
Genes (128): PML, SH2D7, PARD3B, PLXDC1, MX1, SH3YL1, SERPINB10, PDCD1, RAB39B, RSAD2, NAPSA, S100A9, S100A11, NCF4, PYGL, PI4K2B, RASSF4, SAMSN1, MZB1, PTGER4, PGLYRP1, SCCPDH, OSBPL3, MS4A1, OFD1, MYADM, PTGER2, OLR1, NAP1L3, RNF128, MYO9A, PHACTR2, PREX1, PTPN13, MYBL1, RYK, PRSS2, PLAAT3, NUPR1, OPTN, PERP, RBBP6, PCGF5, PPFIBP1, PLBD1, S100A8, RAB30, PLOD2, PHF11, STX19, SEC24D, RGS1, OAS3, PAWR, SERPINI1, RGS16, PLEKHF1, MXD1, MTERF2, PLSCR1, RNASE6, SEC11C, SFMBT1, NCF1, OOSP1, MYO18B, PRDM1, OGFRL1, SCLY, NSMAF, NREP, OOSP2, SERP1, OR2D2, MYO1F, RASSF1, PENK, NDFIP2, POU2AF1, PRG2, NAIP, NCF2, RTP4, PTGS2, NAB1, PLK2, OSTM1, MPP4, POLN, SH2D1B, PLSCR4, SGPP2, SCD, PGRMC2, SGK1, NDNF, RASGEF1A, NR4A2, NLRC5, PON3, SETBP1, RAP1GAP2, PBX3, PLXDC2, OAS1, RASGRP3, SEC24A, PRG3, MYO1E, PEX11A, MX2, RENBP, RAET1E, OCIAD2, PRR5L, PGM2L1, SIRPA, OXR1, MRGPRX3, PILRA, NEB, NENF, NUGGC, NKG7, PRELID2, RANBP17, OSR2, PLGRKT

Column: 42003_2019_369_MOESM3_ESM.xlsx-Supplementary_Data_2-Unnamed_9
Caption: types was associated with changes in survival. We also computed the individual signature of 1**2**  Supplementary Data 2
Genes (129): KLRB1, ITGA2, GNAS, HSPA13, ISG15, FN1, GXYLT1, FGL2, ISG20, IFI44, GFRAL, IER5L, IKBIP, FAXC, EIF4E3, ITGB8, HHEX, ENPP5, KIF13B, FGR, GRB7, GLP1R, ENTPD1, FAM185A, WASHC5, IFIH1, ICA1, GABARAPL1, HP, ITGB1BP1, GNGT2, HDC, GNB4, IFIT1B, IFI27, DOCK7, DUSP4, HYAL2, FPR3, MUCL3, GZMK, LAG3, IL15RA, FANCD2, IFITM2, GNG3, IL10, IRAK2, EGR1, GPR155, IFI16, IFIT3, NIBAN1, TASOR, FAM81A, JDP2, GNPDA2, HERC6, GPM6A, DZANK1, F10, ITGAM, HIP1, GLCCI1, HLA-DQB1, FCER1G, GJB2, FILIP1, ILDR1, IKZF3, DRC11, GGTA1, GPRC5A, DOCK6, IL6, FABP7, KAZALD1, FYN, HCK, IL7, HMGB2, IDH1, GCA, DHX58, KCNIP3, KIF5C, GCNT1, FRY, GPD2, EAF2, GPR52, DTX3, HAUS3, HLA-DRB5, FANCD2OS, HELZ2, KYNU, KLKB1, ITGAV, LRATD1, ENPP1, GFPT1, GAS7, HSPA4L, ITIH5, HMGN3, EEA1, IFITM3, ENDOU, IKZF2, IL2RB, EHD4, IL21, IL10RA, EIF2AK2, FABP4, EOMES, IL13RA1, GPR65, FAIM, FPR2, GPR137B, GSTA4, FGD4, KCTD9, INHBA, ENPP6, ENPP2, GNS

Column: 42003_2019_369_MOESM3_ESM.xlsx-Supplementary_Data_2-Unnamed_10
Caption: types was associated with changes in survival. We also computed the individual signature of 1**2**  Supplementary Data 2
Genes (130): LGALS3, XCL1, SLPI, MKRN2, MAP3K20, MEF2D, ZFAND4, LITAF, LOC728392, TRIB1, STX7, TCEAL9, ZMAT1, VPS54, SLC22A15, TRPS1, LPCAT4, VAMP8, TIFA, LYZ, TMEM170B, STRN, TNFRSF17, TRMT61B, SUOX, VSIG1, TAS2R40, STK3, SNRPN, XAF1, XDH, TLR2, UNC93B1, TREM1, SRGAP3, TMEM263, TOPORS, LAX1, SLC27A4, MLKL, ZPBP, TWSG1, MPEG1, LAT2, LAMP2, TOX, TMEM163, SNURF, MMD, LILRB3, TSGA10, STK32C, SOSTDC1, SLC25A24, TRPC1, TMEM106A, MAGEE1, SIRPB1, TMEM140, ZC2HC1A, MAP6, LDAF1, SUV39H2, UMAD1, METRNL, MEF2C, THBD, TTN, MCEMP1, ZNF773, TAP1, ZCRB1, ZNF705A, LIM2, MGST1, LMO1, THBS1, LRRK2, SUN1, SV2C, TOR1AIP1, TNFSF4, LRRC8C, SPRY2, ZNF382, ZC3H12C, TMPRSS13, VMP1, STAT3, SLCO4C1, MAP2, SP140, TRDN, ZBP1, TSTD3P, LGALS4, STK39, TOX2, SYK, THEMIS2, TREML4, CEMIP2, VCAN, ZBED3, ZBTB38, LGALSL, TXN, TEC, TRAFD1, SPIN4, LTF, TRAM2, TIGIT, LCN2, MMP8, SRXN1, ST6GALNAC3, TNFRSF13C, MDFIC, TJP2, UBASH3B, TBC1D12, SYT11, MAFG, TNIP3, TNFSF13B, ZNF208, LCLAT1, TCF4, TK1

Column: 42003_2019_369_MOESM3_ESM.xlsx-Supplementary_Data_2-Unnamed_11
Caption: types was associated with changes in survival. We also computed the individual signature of 1**2**  Supplementary Data 2
Genes (113): ATP1B3, DGKA, MTG1, ABCF3, BDH1, CNGA1, DDX56, CLYBL, CUX1, ATRNL1, CD2AP, ABCE1, AHCY, ACADVL, COPS5, CRLF3, ASF1A, DDX47, DHODH, COMMD8, CNN2, GOLM2, CDK4, ABHD11, ANAPC5, ADGRG5, AHSA1, DDX18, CPM, CDC37, BBC3, ATAD3A, CORO1A, ANKRD49, ARRB2, CCS, MIX23, CDC26, CHURC1, CCT4, CD37, CCDC191, DARS1, BCCIP, ACADM, BZW2, AATF, ARF1, ATP1A1, ATIC, ACP5, CREB3, AVEN, C1orf74, CCT6A, B4GALNT1, BCOR, MTERF1, CCM2, CS, VSIR, CHORDC1, CD320, ACP1, ATP5F1B, CCT2, CCR7, B4GAT1, CD8B, CHTF8, MTIF3, AXIN2, MICOS13, DDB1, ATP5F1A, ANO10, ARHGDIB, POLR1G, CTNNBL1, ACYP1, COX4I1, ARHGAP15, COX10, VMA22, ARHGAP5, CAMSAP2, PRXL2C, CCT5, C19orf38, ANAPC11, ACTR6, ASS1, ADAT1, ADI1, C12orf57, APEX1, ACSS2, FSAF1, CLIP1, CCDC126, ABCF2, BBS9, CDIPT, COX7A2L, BTBD6, CYB5R5, C10orf88, DDX21, C1QBP, ALG2, ACAA2, ARL4C, ARL6IP6

Column: 42003_2019_369_MOESM3_ESM.xlsx-Supplementary_Data_2-Unnamed_12
Caption: types was associated with changes in survival. We also computed the individual signature of 1**2**  Supplementary Data 2
Genes (114): PITRM1, NOL11, NLE1, NRM, PWP2, PARD6B, RBMXL1, POLR2H, QTRT2, PSMD5, PEX12, PPAN, RAD23B, NIFK, RCN3, NOA1, NME2, PECAM1, NHP2, PRDX3, PARK7, RACK1, RFX3, PTGES3, RAB5B, RCN2, PRPSAP1, PIBF1, NOP56, POMP, RNF144A, PRMT3, POLD4, NR2C1, NOLC1, PRSS12, NSUN2, PARP1, PTCD2, PHB2, PDE11A, RBMX2, NICN1, PDLIM1, PCBP2, RHOA, PRMT1, PINX1, PPP1R7, NUDT1, PLCB2, REV1, PCCA, RAE1, NOL12, PRRG4, POLI, NOB1, PA2G4, NOP16, PPP2R5A, PHPT1, NSMCE1, NME1, NDUFS1, RANBP10, RMDN1, QTRT1, GATD1, TIPE2, NOC3L, PDRG1, RBM3, RAC2, PSMA5, NT5C, PFDN2, PIP4P1, PHB1, NOP10, TMEM242, PAICS, QSOX2, RAD52, RHBG, POLR2F, NT5E, PPP1CA, PPIB, OAZ1, PRMT5, PRKD3, PTPN6, RANGRF, NEDD4L, QPCT, RANGAP1, PPM1L, NUTF2, PSMG1, PIGW, PRKD2, NPC2, NR1D1, RARS1, TMEM234, REXO2, PDXP, PUS3, NBN, PIK3IP1, QDPR, RABAC1, RAB37

Column: 42003_2019_369_MOESM3_ESM.xlsx-Supplementary_Data_2-Unnamed_13
Caption: types was associated with changes in survival. We also computed the individual signature of 1**2**  Supplementary Data 2
Genes (113): METTL1, MRPS18B, LY6E, GRAMD1A, HSD17B10, HSPE1, KLHL22, EIF5B, EYA2, FOCAD, KCNAB3, INO80, HS6ST1, GSTK1, GTPBP1, GPATCH4, GART, HIBADH, KRT10, EPSTI1, ELP2, FDX2, MRPS14, JAKMIP1, MRPS5, JAML, LZTFL1, H3-3A, GEMIN4, IL4R, H3-5, CEP20, IDH2, LEF1, LTA, IDNK, GALNT10, MECR, MORF4L2, HEATR1, LENG1, GPR183, MRPL24, MAP3K4, EPM2AIP1, EMB, HNRNPF, MGAT4A, IL2RG, IPO4, EIF4B, FKBP4, GID4, LTB, ENTPD5, MRPS18A, MESD, ISOC1, HSD17B11, GLCE, FCGRT, HEATR5A, LAGE3, GLRX5, LTN1, GYS1, IKBKB, KMT2E, METTL2A, EIF4A1, LSM4, LYSMD1, GRWD1, HSPD1, EXOSC7, FKBP15, IMMT, MFSD1, ITGB7, KBTBD11, HS3ST3B1, METAP1D, GGACT, FKBP8, IDH3G, ERH, GAR1, MILR1, GM2A, LTV1, NSG2, MYBBP1A, LSM7, HSP90AB1, KLHL6, HSPBP1, MAPK8, RETREG1, KLK8, FGF13, OTULINL, DIPK1A, IL7R, METTL8, MACROH2A1, HECTD2, LHB, EIF5A, IL17RA, FAU, GBA2, HNRNPK, MAML2

Column: 42003_2019_369_MOESM3_ESM.xlsx-Supplementary_Data_2-Unnamed_14
Caption: types was associated with changes in survival. We also computed the individual signature of 1**2**  Supplementary Data 2
Genes (109): ST13, SERHL2, RPS24, RPS16, SUCLG2, RRP15, TAGAP, RPS3, SDF4, SLC11A2, TIMM8A, RPS26, SMAP2, RPL5, RPL9, RRAS2, TANC1, RPS5, SRR, RPS19, SDHA, SNRPD2, TCF7, TIMM44, RPL35, SUPT4H1, SNX22, RPS25, RTF2, RPS15, S1PR1, SAMM50, RTN4RL1, RPL36, SEC11A, RPLP2, RPS28, TAF1D, SIDT1, SAFB, TASP1, SPATA6, RPL7A, SLC25A32, RTCB, RPS10, RPP40, RRP7A, SUN2, RPS4Y1, SATB1, THUMPD1, RWDD3, RPS23, MTAP, SIRT7, SPOP, RPS9, SELENOW, RRP9, SURF2, RPL36A, RPSA, TDRP, RPLP1, TCP1, MTERF1, RPLP0, RPS18, RPL8, THRA, SELL, SNRPD3, RPL41, SAP30BP, RPS6KA3, SYNGR1, THY1, RPS2, RPL7, SCP2, SURF6, TAGLN2, SPEF2, SPICE1, SMAD7, METTL25B, TFCP2, RPL6, RUVBL2, SLCO3A1, TIMM10, SGF29, RPL35A, THOC5, SNX12, SELENOP, RPS21, RPS29, SND1, MRTO4, RSL24D1, THG1L, SIGIRR, RPS8, NHERF1, SRPK2, SRPK1, RPS14

Column: 42003_2019_369_MOESM3_ESM.xlsx-Supplementary_Data_2-Unnamed_15
Caption: types was associated with changes in survival. We also computed the individual signature of 1**2**  Supplementary Data 2
Genes (112): TMEM186, VPS26A, SLC49A4, MYO19, RPL24, YAE1, EEF2, RPL34, TTC27, TRMO, RPL22, TXNL4B, MRM3, RPL29, TRAP1, RPL21, EARS2, DHX37, WDR75, ZNF48, RPL10A, EIF3D, RPL19, RPL26, NAA25, DZIP1, ZNF623, RPL13A, UTP20, TP53, WDR12, TOMM70, EIF3E, TSACC, RPL10, TTBK2, EEF1A2, RPL13, TSR1, TUFM, RPL3, TSR2, EIF3H, DNAJC27, DTD1, EID2, VPS51, TRMT1, RPF2, UBQLN1, PACC1, NAP1L4, EEF1B2, TRAT1, RNF187, ZGPAT, DIAPH2, VIPR1, UBE3D, DUSP7, DPH5, ZEB1, VRK1, DNAJA3, ZNRF3, ZNF790, ECE2, MYC, WWP1, ZNF639, UQCC3, TIMM9, DNAJC15, RPL11, RPL18, DKC1, RPL14, TUBB, RPL30, ZSCAN26, EIF3K, DVL2, WDR36, ZBTB6, ZHX2, TOMM6, TXNIP, TRUB1, UTP14A, WDR46, TRAF3IP3, TLE1, RPL17, USP24, RPL28, TSPAN13, UBA52, TUG1, ZC4H2, NARS2, TLR1, RPL12, EIF3L, UTP25, DIS3, RPL18A, TXNDC15, RPL27A, RPL15, DSCAML1, TRMT5, MYL6

Column: 42003_2019_369_MOESM3_ESM.xlsx-Supplementary_Data_2-Unnamed_16
Caption: types was associated with changes in survival. We also computed the individual signature of 1**2**  Supplementary Data 2
Genes (77): MCTP2, DTHD1, CD8A, CD8B, DPF3, GTF3C1, PRR5L, PECAM1, GZMH, GZMB, ETV1, ATP8B4, IFNG, ATP1A3, STAP1, LAG3, ADGRG1, CCL4L2, HAVCR2, ASPH, CHN2, CCL3L3, SPRY2, NR5A2, RGS13, FASLG, CD38, TNIP3, AIF1, TNFSF4, CYRIA, LRRC28, PLPP1, TIMD4, GFOD1, PDLIM4, CCL3, ITGA1, PRSS23, GOLIM4, CCL4, ITGA2, KLRC1, SMIM43, KIR2DL4, FXYD2, HVCN1, PIK3AP1, SOBP, PON3, AFAP1L2, SLC2A6, BARX2, PRF1, VCAM1, DBN1, HASPIN, ADAM28, CTSW, DGCR6, TSC22D1, KLRC2, LRRN3, PNPLA7, GNB4, SPAG6, EOMES, GNLY, ADGRG5, VNN2, KRT86, CRIM1, WIPF3, CD200R1, SERP2, KRT81, DIXDC1

Column: 42003_2019_369_MOESM3_ESM.xlsx-Supplementary_Data_2-Unnamed_17
Caption: types was associated with changes in survival. We also computed the individual signature of 1**2**  Supplementary Data 2
Genes (84): CD9, MYO7A, POGLUT2, KLRK1, HMOX1, GTPBP8, TOGARAM2, HLA-DRB1, CCR1, C1orf21, HEG1, CRTAM, KATNAL1, GNGT2, CLIC3, SEMA7A, NOD2, KLRC4, SLC2A8, CHST12, GZMA, LIMK1, ABHD6, LYST, HLA-DRA, ITM2C, KIAA1671, PIP5K1B, SCPEP1, CD63, LPAR5, SRGAP3, GALNT1, KLRD1, MSC, GALNT2, FUT8, UBE2F, RASD1, ENTPD1, APOBEC3H, HLA-DQB1, PDCD1, PLAAT3, TMTC2, ABI3, TTN, CMC1, DAPK2, CPNE2, CERS6, ZFP82, NBL1, PON2, GPAT2, BCAS4, AKAP5, FAM3C, PTMS, SEMA4A, PIF1, NKG7, TPCN2, SNAP47, ITGB7, MTSS1, GPD2, HLA-DRB5, DZIP3, FABP5, LASP1NB, FBF1, TOX, CD244, LMO4, NEBL, HLA-DQA1, NELL2, CCDC141, CLEC2B, MLLT11, RASA1, CCR5, NR4A2

Column: 42003_2019_369_MOESM3_ESM.xlsx-Supplementary_Data_2-Unnamed_18
Caption: types was associated with changes in survival. We also computed the individual signature of 1**2**  Supplementary Data 2
Genes (91): ASPM, BARD1, CCDC18, RCC2, CKAP2L, TNFSF4, H2BC9, NDC1, SLC1A4, SGO2, CCDC28B, HLA-DQB1, RRM2, H1-3, CCHCR1, EXOSC8, KIFC1, VCAM1, BUB1, NRM, DTYMK, MSH2, ITGB3BP, CKS1B, H1-5, MCM3, SPC25, NUDT15, CCDC141, TCF19, RFC3, KIF2C, MXD3, HMGN2, KIF14, CENPA, CENPL, CDKN2C, CENPF, NUCKS1, SRGAP2B, SGO1, CDCA7, FASLG, GPSM2, CENPQ, USP1, H1-2, AIF1, HLA-DQA1, PHGDH, TTK, H2AC20, CPAP, NUF2, BRCA2, LIN9, HDGF, TUBB, FIRRM, CRIM1, NCAPH, CDCA8, SCCPDH, ANKRD35, SLC16A1, CLSPN, HNRNPAB, MAD2L2, SPDL1, SEMA4A, ACOT7, TMEM237, CDC20, ANP32E, GEN1, GMNN, H4C3, HLA-DMB, DTL, HJURP, DEK, HLA-DRA, KATNAL1, WDR54, STMN1, NAB1, HLA-DRB1, UBE2T, FANCD2, DDX59

Column: 42003_2019_369_MOESM3_ESM.xlsx-Supplementary_Data_2-Unnamed_19
Caption: types was associated with changes in survival. We also computed the individual signature of 1**2**  Supplementary Data 2
Genes (92): ADGRG1, RAD51C, TOP2A, TUBG1, TK1, SPAG5, TOX, CCNB2, FAM3C, MAZ, H2AZ2, RAD21, CENPN, ARHGAP11B, NUDT1, KNSTRN, CEP112, PBK, TEDC1, SUV39H1, SHCBP1, GGA2, SHMT1, RFC2, ARL6IP1, GGH, PON2, NCAPG2, CCL4, KIF22, FANCI, EIF4A3, KIF23, CARHSP1, NUSAP1, BIRC5, CASP2, CDC6, HAUS2, HMGB3, EZH2, AURKB, IDH2, PLK1, ATAD2, BRCA1, WDR76, DUT, OIP5, PRC1, PKMYT1, ORC6, PSMC3IP, CDCA2, CEP152, GINS2, FABP5, MFGE8, REEP4, CCNE2, FANCB, SMC1A, MCM7, CDT1, KPNA2, DBF4, XRCC2, RAD51, VRK1, RPA3, CDCA4, HIRIP3, BLVRA, ERI2, HSP90AA1, PCLAF, CCNF, SIVA1, ARHGAP11A, SNRNP25, ATAD5, ZWILCH, DSCC1, DLGAP5, QPRT, ESCO2, MT1E, KNL1, IFI27L1, MCM4, SKA2, RCCD1

Column: 42003_2019_369_MOESM3_ESM.xlsx-Supplementary_Data_2-Unnamed_20
Caption: types was associated with changes in survival. We also computed the individual signature of 1**2**  Supplementary Data 2
Genes (90): MCM2, RACGAP1, CENPE, SMC3, RAD51AP1, ACTL6A, PARPBP, KIF11, CENPU, DEPDC1B, CEP55, SMC4, TROAP, CDK2, TRIM59, AFAP1L2, PLK4, SCLT1, CCNA2, CENPK, CEP97, MKI67, HMMR, ELL2, NCAPD2, DNAJC9, TRIP13, SFMBT1, PCBD2, EXOSC9, CENPH, WDHD1, CDCA3, MND1, SLBP, LRR1, MACIR, CETN3, SMIM43, KIF20B, TMPO, TUBA1C, PARP2, YEATS4, DERA, H2AZ1, IRAG2, CD200R1, IFNG, CD38, AP3S1, CEP15, C12orf75, KIF15, TMEM106C, ITGA2, NUP107, HAVCR2, NCAPG, RFC4, HELLS, DNA2, TFDP1, ECT2, PXYLP1, DHFR, MAD2L1, TEX30, EOMES, CKAP2, MZT1, ARL3, NSD2, PCNT, PTTG1, HMGB2, PTMS, TUBA1B, POC1A, PXMP2, GTPBP8, CCNB1, F2R, GNB4, RFC5, CIP2A, CDKN3, GOLIM4, LMNB1, POLE

Column: 42003_2019_369_MOESM3_ESM.xlsx-Supplementary_Data_2-Unnamed_21
Caption: types was associated with changes in survival. We also computed the individual signature of 1**2**  Supplementary Data 2
Genes (88): CBR3, FXYD2, NCAPH2, ACAT2, AHI1, CDK2AP2, FBXO5, NDC80, RRM1, SPC24, MMS22L, DNMT1, CENPM, GINS1, CDC25B, KIF18A, CKS2, MCM5, E2F1, HAUS8, LIG1, CENPW, CENPP, MASTL, CHAF1A, SAE1, ARHGAP33, AURKA, TUBB4B, ARHGEF39, FAM111B, UBE2S, CIMIP2B, UBE2C, BCL2L12, CCDC34, GTF3C5, CNTRL, RNASEH2A, PCNA, INO80C, MTFR2, CDK1, POLD3, ASF1B, GSTP1, GRK2, CEP78, TPX2, HAUS5, SMC2, CDCA5, CHEK1, MELK, DONSON, ZWINT, LRRC45, BCAS4, DYNC2I2, H2AX, SACK1D, LMNB2, ZNF367, FEN1, CDKN2A, CKAP5, SAC3D1, GTSE1, POLD1, C21orf58, UHRF1, DSN1, TYMS, MCM10, ALDH16A1, MIS18A, YWHAH, DCLRE1C, CDC45, SUV39H2, MCM8, SLC2A8, PHF19, NCAPD3, POLA2, SKA1, DDX39A, FAM111A

Column: 42003_2019_369_MOESM3_ESM.xlsx-Supplementary_Data_2-Unnamed_22
Caption: types was associated with changes in survival. We also computed the individual signature of 1**2**  Supplementary Data 2
Genes (58): PPP1R14B, KLRD1, PLEK, SPINK2, ITM2C, ACSL6, MYO6, STX3, SLAMF7, CRTAM, MATK, SCD5, PSTK, MS4A1, DKK3, MPP7, CD8B, IGFBP3, AOAH, ADRB2, LYAR, LY9, TPRG1, KLRG1, S1PR5, CPNE7, NUAK2, PLXDC1, ZNF814, FGR, YPEL1, TC2N, LSM14B, CD160, PRSS23, SMURF2, SPON2, PTGDR, APBA2, EPHA1, SAMD3, PDGFD, NME4, EPHA4, FCRL6, FGFBP2, CD300A, GSAP, SMARCD3, EOMES, KLRK1, ARHGAP26, XCL2, C1orf21, PDLIM1, TGFBR3, YBX3, SMKR1

Column: 42003_2019_369_MOESM3_ESM.xlsx-Supplementary_Data_2-Unnamed_23
Caption: types was associated with changes in survival. We also computed the individual signature of 1**2**  Supplementary Data 2
Genes (38): KIR3DL2, NUCB2, STAG3, PLCH2, ZNF683, MATK, C1orf162, CRTAM, MYC, FES, LAT2, SERPINB6, TXK, KIR2DL3, CD9, IFITM3, KIR3DL1, CTSW, AKAP7, SPINT2, KLRD1, KIR2DL1, FCRL6, GPR18, KLRC4, AOAH, APOBR, RGS16, HSBP1L1, ABCB1, HAGHL, XCL1, CENPV, NCR3, CAPN12, XCL2, CD300A, CLEC11A

Column: 42003_2019_369_MOESM3_ESM.xlsx-Supplementary_Data_2-Unnamed_24
Caption: types was associated with changes in survival. We also computed the individual signature of 1**2**  Supplementary Data 2
Genes (49): P4HA2, MSC, GPR34, PDCD1, PLAT, NBL1, ANKRD35, F2R, TRPS1, KIFC3, MYO7A, HMHB1, RUNX2, AZIN2, DENND3, NBPF14, KIAA0319L, IL26, CPNE7, CSF2, CLU, IFNG, SMOX, IL23R, GLUL, HTRA1, HMSD, CCL20, DAPK2, ZBTB16, CACNA2D4, KRT86, KCNK5, CLIC5, GLDC, SMCO4, RASD1, IFITM10, ANKRD28, CTSH, PKIG, PTPN13, ZBED2, FAM174B, GADD45G, NTRK2, FBXL8, CD40LG, RORC

Column: 42003_2019_369_MOESM3_ESM.xlsx-Supplementary_Data_2-Unnamed_25
Caption: types was associated with changes in survival. We also computed the individual signature of 1**2**  Supplementary Data 2
Genes (101): TSC22D2, HEXIM1, FAM43A, ZNF331, AREG, ZEB2, DNAJB9, TRAF4, LDLR, ZBTB16, SGK1, CD55, CSRNP1, KLF3, AVIL, METTL15, ARIH1, SSBP2, USP53, CYTH1, NR4A3, GKAP1, RNF125, KDM6B, RALGAPA1, RGCC, ANXA1, TTPAL, SC5D, BTG2, RARA, ETV3, METRNL, PER1, PMEPA1, PDE4B, ZFP36, PIK3R1, TUBB4B, TIPARP, GZF1, CREM, CDKN1A, PTGER4, YBX3, ATP2B1, LMNA, PTGER2, ZFP36L2, IFNGR1, AUTS2, MARCKSL1, YPEL5, ZNF296, ARL4A, AVPI1, SPTY2D1, UAP1, ANKRD37, SDCBP, RNF139, NFE2L2, SPATA2L, INSIG1, SOD2, IRS2, TUBB2A, MYADM, UBE2S, SERTAD1, EGR1, CCR7, FOSL2, GPR35, SELENOK, FAM53C, TUBA4A, ELL2, NR4A2, MPZL3, P2RY8, BRD1, YTHDF3, MAFF, TMEM71, ANKRD28, DUSP14, VPS37B, PFKFB3, CXCL16, GPR183, GPR18, TENT5C, S1PR1, FAM177A1, PLK3, RASGEF1B, SMAD7, FOSB, ETF1, USP36

Column: 42003_2019_369_MOESM3_ESM.xlsx-Supplementary_Data_2-Unnamed_26
Caption: types was associated with changes in survival. We also computed the individual signature of 1**2**  Supplementary Data 2
Genes (65): DPP4, B3GALT2, TIMP1, RORC, CMTM8, MYBL1, RASGRP2, SLC52A1, NEXN, ITGA6, CHD7, DOCK9, LPAR6, CTSL, ACVR2A, IL4I1, CYB561, TMEM273, KIF5C, LRATD2, CXCL10, ITGA5, PGLYRP2, S1PR1, DRC2, HHAT, DHRS3, GCSAM, MGAT5, ERN1, PLAC8, SVIL, CCDC112, FBLN5, SORBS3, CFH, KCNA3, FHL1, MAN1C1, NSG1, FXYD1, SERINC5, CRIP2, PLEKHG3, TMEM204, VSIG1, TC2N, IL7R, ALPK1, PTGER2, FXYD7, SELENON, TAF4B, KLF2, ANK3, EID2, GIMAP5, PTPN13, SPART, CEBPD, DSE, ZBTB10, AUTS2, SLC40A1, CD40LG

Column: 42003_2019_369_MOESM3_ESM.xlsx-Supplementary_Data_2-Unnamed_27
Caption: types was associated with changes in survival. We also computed the individual signature of 1**2**  Supplementary Data 2
Genes (120): ATOX1, KBTBD8, HYAL3, ACTG2, TMCC2, KLHL2, CTTNBP2NL, TBC1D8, SERPINE2, ICOS, CD177, LARS2, MCF2L2, IL33R, FCRL3, IL1RN, TMPRSS6, FHL3, PELI1, BCL2L1, RBKS, PTGIR, CPE, CD40, GRPEL2, SELP, PIM3, NCF4, ATP1A4, IL17RB, DENND6B, PLCL1, LMCD1, DIRAS3, EBI3, NTRK1, CLNK, CHDH, GM2A, TNFRSF4, IL18R1, IL1R1, CTLA4, PRELID2, STAC, MB21D2, HPSE, OXCT2, SMIM13, CSF2RB, LAIR2, ADPRH, PLEKHG2, MINDY1, TRIM2, BFSP2, CEACAM1, MBOAT7, SLC25A4, IZUMO4, CD79A, FBXO45, CCNG2, LRG1, STAP2, IL12RB2, GTSF1L, HECW2, MGST2, TMEM169, RXRG, ECEL1, ZNF627, CPEB4, CTNNA1, CD80, CLIC4, RASGRF2, TNFRSF18, PVALB, COA7, CCR8, WBP2NL, EPAS1, IL1R2, SSTR3, TFRC, CREB3L3, SPATA24, SPATS2L, IKZF2, ADGRE1, HPGD, GADD45A, THADA, COL9A2, MAP1LC3A, ZBTB32, TNFRSF9, SLCO4A1, GPAT3, ATP1B1, HES1, TNFRSF8, GLRX, MZB1, NLRP2, TNFRSF1B, SDC4, ERRFI1, CD28, HES4, F5, FAM78B, SERPINB9, ACP5, GNG8, UTS2, BASP1, IL10

Column: 42003_2019_369_MOESM3_ESM.xlsx-Supplementary_Data_2-Unnamed_28
Caption: types was associated with changes in survival. We also computed the individual signature of 1**2**  Supplementary Data 2
Genes (120): PHLPP1, AKR1C3, PIM2, CD276, ZSCAN2, BCL2L14, ANK1, FAM184A, FOXB1, TLCD5, FANK1, SYNGR2, CDK14, INPP5F, MALT1, SGPP1, KSR1, CUL9, USP51, FOXP3, BATF, PDE9A, CTPS2, DUSP4, ZC3H12C, SH3PXD2A, AHSP, FLVCR2, ARG2, IKZF4, OTUD5, NOL3, AKIP1, ACOT9, CCL22, ANKRD22, CHST7, IL2RA, BACH1, ZNF280C, NR4A1, PPP1R3F, ADAT2, HLF, CLEC7A, PHLDA2, ST7, ADTRP, GATA3, TRAF3IP2, MYO5C, MDK, GPR19, ZNF282, GEM, PMCH, NAV2, PDGFA, ADAM12, ATP6V0A1, CRADD, ARID5B, TRIB1, CAVIN3, CDCA7L, FAM135A, TBC1D4, MCAM, SOX4, ICA1, CHRNA6, CADM1, ZC2HC1A, HACD1, GK, VDR, GSTA4, EPHX2, DEPP1, NEK3, CD79B, RTKN2, TNFRSF11A, TNFRSF13B, ERI1, IL7, METTL27, SLC41A2, HTATIP2, GCNT1, PTP4A3, LTA, TMT1A, TAFA2, LGMN, TOR4A, CORO1B, LAYN, BEX3, LRRC32, CARD16, PLEKHG1, NQO1, STAM, STXBP4, EPOP, SOCS2, SLC9A7, LRRC61, KLF8, MAGEH1, IL21R, TRAF1, LOXL1, LAPTM4B, EGR3, APLP2, XKR9, GSTZ1, MACC1

Column: 42003_2019_369_MOESM3_ESM.xlsx-Supplementary_Data_2-Unnamed_29
Caption: types was associated with changes in survival. We also computed the individual signature of 1**2**  Supplementary Data 2
Genes (67): TIFA, SCML1, ARMH1, ZNF35, SANBR, TSPAN13, AGMAT, CAV1, DAPP1, NR5A2, SLC4A2, CXXC5, CLNK, PTPN13, ZBED2, BTLA, CYSLTR1, FZD3, NR3C1, EDARADD, METTL8, CD200, HIVEP1, BLVRA, LRP8, APOOL, L1CAM, TMCC2, ASL, TIAM2, IL2, BTNL8, SESN1, CAMK1, SLC10A7, CSF2, SIAH2, TBXAS1, CD40LG, CCDC50, CHN1, DCAF17, HMHB1, THADA, ELAPOR1, IL6R, COL6A3, PPARG, SREBF2, ICA1, MTUS1, FKBP5, FHIT, PDE7B, FAM43A, GNG4, KCNK5, PON2, LANCL2, AHI1, CPA5, BBS12, SERPINE2, PASK, GCNT2, RGS13, TSPAN2

Column: 42003_2019_369_MOESM3_ESM.xlsx-Supplementary_Data_2-Unnamed_30
Caption: types was associated with changes in survival. We also computed the individual signature of 1**2**  Supplementary Data 2
Genes (65): NEK6, NTRK2, HACD1, GADD45G, H1-0, FURIN, PLAT, PVALB, WARS1, RAB40B, KLHL42, CAVIN3, RMI2, SORD, CTTN, CXCR5, TOX, NUDT7, ZG16B, IRF8, NEBL, NMB, KRT7, CTSL, VDR, BCAT1, FAIM2, IGFL2, CYP7B1, POU2AF1, LY96, SMCO4, ST8SIA1, BCAS3, DNAJB5, FABP5, MYEF2, VSIG10, STK3, SPAG1, COCH, MYO7A, FBLN5, GEM, SLC2A13, HMSD, TNFSF8, BMERB1, CCND1, EBI3, CPM, MS4A6A, TSHZ2, CCR7, RDH10, EGR2, IGFBP4, PGM2L1, FZD6, SESN3, NFATC1, LHFPL6, CCDC6, CPNE8, CHRNA6

Column: 42003_2019_369_MOESM3_ESM.xlsx-Supplementary_Data_2-Unnamed_31
Caption: types was associated with changes in survival. We also computed the individual signature of 1**2**  Supplementary Data 2
Genes (119): ADAM28, CDKN1A, CAPG, MARCKSL1, BASP1, ANXA5, NCF2, HLA-DRB1, NAMPT, MACROH2A1, LAP3, LIMS1, CCDC88A, HLA-DQA1, IER3, CD83, LAMP3, BMP2K, CYRIA, ALCAM, QKI, ATOX1, ASAH1, PLSCR1, CSTB, HLA-DPB1, MXD1, SLAMF8, HLA-DPA1, SLC25A37, QPCT, NFKBIE, TCEAL9, BNIP3L, SCARB2, ATP6V0B, GPX1, STX7, HLA-DMB, PLEK, SPP1, COQ2, ATF3, HLA-DMA, LST1, OGFRL1, TGFBI, MGAT1, C1orf162, NAGK, GLUL, BRI3, MPP1, SERPINB6, SOD2, FLOT1, KDM3A, ZEB2, FNDC3B, ITGAV, CTNNA1, FCER1G, LYN, SDCBP, SGK1, AIF1, RALA, TBXAS1, PTPN12, FGL2, ARL8B, GPR35, PDXK, SERPINB1, CTSS, HILPDA, CALHM6, ATP6V1F, CYSTM1, S100A8, IL1RN, GPR137B, GCA, SLC2A1, HLA-DRB5, IFNGR2, CTSB, PHC2, CD74, S100A10, NAIP, SNX10, YWHAG, FGR, ATP6V1B2, HLA-DRA, CREG1, TIMP1, HS3ST1, MFSD1, LGALS1, NPL, DSE, G0S2, DPYSL2, PEA15, HLA-DQB1, AP1S2, PNRC1, LY96, RTN4, PLEKHB2, IFNGR1, CFP, RNF130, FNIP2, H1-0, IER5, S100A9

Column: 42003_2019_369_MOESM3_ESM.xlsx-Supplementary_Data_2-Unnamed_32
Caption: types was associated with changes in survival. We also computed the individual signature of 1**2**  Supplementary Data 2
Genes (116): SPINT2, LRP12, GRINA, TUBGCP2, ZMIZ1, TUBA1C, CTSL, ATP6V1C1, IL4I1, WARS1, RIPK2, NANS, P4HA1, YBX3, SLC2A3, DUSP6, GSN, SLC16A3, NR1H3, PPA1, PICALM, FCGRT, BCL2A1, SLC25A19, ANXA2, COXFA4L3, NDRG1, CST3, HMOX1, SLC31A2, CD81, ADA2, TGFBR1, GPX4, RASSF4, BCAT1, APOE, BID, LYZ, PSAP, CFD, MS4A6A, LGMN, FTL, PTPRE, LIPA, CD63, ACTN1, TPP1, SDSL, ATF5, CTSZ, GRN, MMP9, FTH1, BLVRB, CTNND1, PLIN2, CLEC7A, RAB20, ITGAX, ACP2, NPC2, ITGAM, IRF8, CEBPB, TSPAN4, TXN, TM6SF1, PPIF, SAMHD1, SMCO4, ABCA1, NINJ1, LGALS9, GSTP1, DENND3, PLAUR, C3AR1, CORO1C, GAA, MSANTD3, ACP5, CD68, BNIP3, PLD3, IFITM3, APOC1, OSM, APLP2, SPI1, LGALS3, GNS, PDCD1LG2, NUP214, FBP1, NEK6, KIFC3, ACER3, ICAM1, GSTO1, CTSH, TYROBP, CYFIP1, RNASE6, RAB34, RB1, CXCL16, CTSD, CD9, ENG, IFI30, GNAQ, CD40, SLC43A2, GABARAP

Column: 42003_2019_369_MOESM3_ESM.xlsx-Supplementary_Data_2-Unnamed_33
Caption: types was associated with changes in survival. We also computed the individual signature of 1**2**  Supplementary Data 2
Genes (17): CXCL10, GZMA, TBX21, CD8A, CCL5, PRF1, CD8B, CTLA4, GNLY, GZMH, FOXP3, STAT1, IL12B, PDCD1, IRF1, CXCL9, CD274
